Source: Rummagene, which extracts columns of genes from supplementary tables. Genes are given as human symbols even where the study used another organism, and not in the table's order.

Genes (5): CD14, CD19, CD4, CD69, CD8A
Column: viruses-16-01623.nxml-Table_1-Antigen

Paper: PMC11512294
